Gene lists read by software from the paper's tables and supplementary files (Rummagene). Names were converted to human gene symbols, whatever the organism studied; row order is not kept.

Genes (592): BCAT1, PARS2, NDUFS2, LPAR2, OCLN, APC2, ABCG1, AHCY, MRPS6, CDS1, HSPA4, AQP1, CTSC, KARS1, NDUFS4, WDR36, CDK5R1, DSP, ATP6V0B, GALNT5, HSPA4L, CAMKK1, FARSB, CERS6, GRIN3A, FGFR3, BDH1, RPSA2, IARS1, LYPLA1, MLST8, PANK3, EIF4EBP1, POLR2E, NME1, MAPK10, NDUFS5, CCND2, STK3, RPL31, GNA15, ODC1, CAB39L, CHERP, SNU13, SLC38A1, TAF9, SLC19A1, MCEE, NME2, POLR1C, CTNS, COQ3, ALDH7A1, SLC5A6, SNRPE, SPRY4, PIN1, PTMA, TCOF1, MCOLN1, PYM1, HAGHL, EIF4E, ADSL, MRPL2, RPS2, CAD, CHMP7, E2F2, WARS2, NUDT12, PDCD4, NUDT16, LTA4H, MED16, DCPS, UQCRQ, IMPDH1, SGMS2, POLR1E, FANCE, TP73, H2AZ1, THOC6, MPST, PEX16, CYC1, PNPO, GEMIN5, ELAC2, HSD17B8, RANBP3, POP1, MRPS2, GSTP1, PEX5, PRPS2, TOB1, CYP2U1, RNF125, ATP5F1C, ABCA12, QRSL1, ASAP3, TXNL4A, MRPL4, POP5, TYK2, POLR3G, EIF1AX, ATP5F1B, PARVB, INSR, TXNDC5, PPP2R5D, NUP160, RNASEH2A, PLXNB1, PIAS4, LIPT1, ELOVL6, NLN, COL12A1, RPL23, HSD11B2, ATP5MF, PGAP1, C1QBP, NDUFA2, NDUFA7, TAF7, GEMIN8, TCF3, CAMK2B, ATP5PO, MLLT1, CTU2, HNRNPA3, EIF3E, EIF2S2, VARS2, COX4I1, IL18, RHOD, MRPL24, ATP5F1D, GEMIN4, AKR1D1, ORC2, GADD45B, XPO5, HSPD1, MAN2A1, SOX2, EIF3G, POLR1B, CA5B, GATB, HSD17B1, SEC24B, RAET1G, NDUFB10, PPOX, ME2, MID1, AP1B1, LAPTM4B, NOTCH1, SFN, TNFRSF10A, DOT1L, RPLP0, LIMK2, MRPS7, CUL7, PLA2G4E, GART, SAT2, BUD31, ARFGAP2, MLLT3, RPS24, PSAT1, GOT1, PABPC3, WNT10B, RIOK1, SLIT2, AOC2, HYAL2, GRK6, RPL27, RPL8, STX10, ATG4C, NDUFV1, MRPS15, MIF, RPE65, VDAC3, WASF1, GCAT, ACSS3, CTNNBIP1, STEAP3, INHBE, MACROH2A1, KPNA2, CAMK2D, GJA1, NNMT, NIT2, NT5C, HMGCR, DCXR, JUP, IL6R, ATG4D, GTF2H4, ABLIM1, PRKX, SLC27A6, RPS10, CPLX1, NTN1, MTHFD1L, APRT, ATP5PB, NARS2, NCAM2, EXOSC4, F12, SNRPD1, RPL13A, PSPH, PDSS1, RPL18A, DNAJB1, RPL6, LDB1, PIGV, STEAP1, HARS1, PEX7, TICAM1, RBM8A, SUMF1, PNLIPRP3, NDUFS3, ATP6V1E2, GPD1L, SRM, CCNA2, SHMT1, PFKM, MAPKAPK3, SESN1, FIP1L1, PDSS2, PKP2, CFTR, BUB1B, OXCT1, ITGA10, PGAM5, MECR, EIF3H, MRPL35, CKMT1A, SKP1, NDUFA13, MCAT, SERPINB5, SPRY2, AASS, CASP6, FH, UBE2G2, HADH, ARHGEF4, EDN1, NUDT2, RPL36, ECHDC1, GAB2, F2R, ENTPD1, TXNRD3, PRPF4, SRGAP3, NF2, CDC20, MRPL18, AP3S2, GLUL, RPL29, UPP1, RPS4Y1, NUCLEOLIN, CYP27B1, YARS1, RPS15, MRPL36, PGLS, GABRG2, NDUFS7, POLR2D, TEAD4, PPA2, PITX2, SKP2, NUP43, CDC34, STK11, MYC, GLUD2, MEIS1, PPIL1, MPV17L2, PYCR1, SLC27A5, ACOT7, RAET1E, MRPL34, HTRA2, MRPL16, GCLC, CSK, IMPDH2, ESR1, CYP1A1, PMS2, AKR1A1, FKBP5, PSMB6, MVK, NR1D1, RPL17, EME1, LPAR3, MRPL12, NDUFAB1, DCTPP1, NTPCR, THOC3, ICAM3, COASY, SEMA3F, NUP88, KHK, KYAT3, RAN, NOB1, TNFRSF21, MRPL13, DPM3, IMP3, EEF1A1, ZMAT3, GLUD1, UBA52, POLR2H, RPA1, NDUFV3, PDXP, RAB3A, UBE2G1, PIGL, LIAS, IMP4, PCCB, SLC19A2, MRPL3, PLK1, ENDOG, RPL13, SMPD2, POP7, SESN2, PTGS1, IL20RA, BAIAP2, PLA2G12A, MPV17, YWHAE, ITGAE, PSMB1, LSM4, KEAP1, ATOX1, IL12RB2, PELO, KCNB1, ASNS, PRKAR1B, LDHB, FZD6, RABEP1, HARS2, CDC25C, RPL15, NAA38, FOXO3, RPL34, EIF2B3, CNOT6L, MRPS10, ADCY9, REXO1, THOC5, PTTG1, TAF11, RAPGEF6, CA12, MRPL10, COL4A1, GPT2, THEM4, UBXN6, UBQLN4, SLC3A2, PDHA1, TFAP4, GFUS, HMMR, MCL1, MARS2, COX10, LSM2, POLH, WDR3, UTP15, SCLY, FARSA, CYB5R1, ECSIT, PRPF8, RXRB, SCD5, NR3C2, SOCS7, KCNQ5, MRPL14, LARS1, RPS6KB2, EIF3C, SRSF7, SELENOI, SDR16C5, EEF2, ACSBG2, PIK3CB, UQCR11, TOP3A, YARS2, UQCRC1, ATRIP, ZCCHC7, COL2A1, TBP, VPS25, FZR1, TECR, EPN3, GUCY1A1, ECI2, PNPLA4, PER1, ACAT1, RPL10A, RAD23A, MCCC2, RGS2, RPP40, UPF1, SUPT3H, SF3B5, CISH, ATP5ME, RPP21, NDUFS8, HMBS, UST, NEU3, CNTN1, HDAC3, CLTB, BCAT2, FKBP4, MRPS9, PERP, NT5M, SPP1, DDIT4, HAP1, ATP5MC1, MRPL11, ETF1, EXOSC9, ST3GAL3, AP1S3, ATP5MC3, SFRP1, ASPSCR1, TUBB, HMOX2, RAC3, PEMT, RPS14, MAD2L1, RFC4, TBPL1, METTL2B, CEBPA, NTHL1, TERT, RACK1, EPRS1, EIF4B, EXOSC8, NDUFB7, GAR1, COX8A, DPM2, GEMIN6, CDC37, BNIP1, UQCR10, LSM7, MRPS21, SH3GL1, TAF5, NDUFA11, NAPRT, NEIL2, F2RL1, GOT2, XBP1, COX7C, NUPR1, SLC29A1, PDE5A, RPS6KA1, UGT1A6, THOP1, FARS2, RPL3, AMD1, ARRB2, KLHL13, MRPS18B, ADH5, FLAD1, STRAP, GHR, CHSY3, MICA, NPAS2, MRPL32, RAE1, SPRY1, PNPLA6, RAPGEF5, NDUFB9, RPL9, RUVBL1, KCNE2, SHMT2, DBF4, HSPA9, FAAP100, POLR1H, MRPS18A, E2F5, PAPSS1, ALDH1A1, GCDH, DHODH, CHEK2, RPL14, FGFR4, UCK2, CCNB1, RPS6, RPS27A, SEPTIN1, MOCS2, KYAT1, NDUFS6, TREM2, GSS
Column: 41598_2017_19010_MOESM11_ESM.xlsx-ZsG_x_LN1-Unnamed_21
Caption: to them (Table 1 and Supplementary Table 6). Supplementary Tables 6A (p- values) and **6B**  Supplementary table 6B

Genes (1102): NDUFB5, FZD5, GALK1, ELOVL6, CLEC7A, CCNG1, PRKAG1, RPL14, SPIRE1, RIOK2, GMPR, MKNK2, AP1S3, GADD45B, HADH, SETDB2, GSS, CPT2, NUP160, H2AZ1, AHCY, ZMAT3, SNRPD1, SLC25A17, SLC5A6, ABCG1, GRHPR, ADH5, LIMK2, GALNT14, THOC5, SORD, PAFAH1B1, RFC4, ARFGAP2, HNRNPA3, MCEE, PRUNE1, SRSF7, CERS6, MRPL18, SUCLA2, APRT, ACOX2, SRM, RPL35, GLUD1, IL6R, BCAT2, AKR1C3, TMPRSS4, HSD3B7, NLRX1, MTHFD2L, VPS25, HYAL2, DKK1, NEIL2, PRKAB2, ATG4C, AKR1C1, RNF125, MLLT3, EEF2, RPS21, TECR, C1QBP, RPL38, HSPA4L, ENTPD3, COL21A1, SHMT1, RPS3, HMOX2, SIL1, AASDHPPT, TAS2R5, MRPS15, NAGPA, KCNB1, MECR, MAP2K5, ATOX1, ABLIM1, FAU, PGAM5, PRPF4, RPL34, SLC12A7, UQCRB, TP53, SKP1, CCNB1, SLC3A2, IMMP2L, CDC25C, CDS1, CYP4X1, FECH, EXOSC8, ANGPT4, NUDT16, HARS1, FH, SKIC3, ELOB, MIF, RPL10A, ATP5F1D, TDG, CA12, ERCC8, ETF1, CSAD, DSC2, DPM2, CLDN15, RPS6, RPL4, MICA, SERPINB13, VTCN1, RPL15, TNFRSF21, AP1S1, RASSF6, ULK3, CLCA2, GLI1, SEC31B, PIK3CB, UBE2G2, KCNK5, BDH1, SLC27A4, PLA2G4E, ATP5PD, ALAS1, NDUFV2, COX5A, RPL6, CSF1R, COQ5, NR3C2, PTPRN2, MDH2, MRPL32, AP1M2, ACSS3, TRAF4, SNRPD3, TFDP2, RAPGEF6, CBLC, MYH3, BAK1, PARD6A, ID4, PIGL, FGFR3, GAA, GSTP1, RAD50, ODC1, PTGS1, NDUFA8, RGS2, DERA, CHEK2, RPS6KB1, ACADSB, TNNT2, MCCC1, CD9, HSPD1, PSD4, CTNNBIP1, EME1, LYPLA1, BAIAP2, RPL32, TNXB, PNPLA4, GALNT13, CYP27B1, B4GALT2, MRPS9, PEMT, PNPLA6, KCNQ5, POP1, B4GALT4, CKS2, REXO1, ZCCHC7, NECTIN4, CCL2, PDCD4, HYAL3, DCTN4, ATF3, MAP2K7, CST3, NDUFA11, CAMKK1, CFTR, POLR2G, GHR, NME3, B3GAT3, NHP2, POLR1C, ACSS2, CDKN1C, UTP4, PLPP2, RAE1, TJP3, BPGM, ATP5MC1, NDUFAB1, EPHA6, ADSL, HLA-DPB1, NDUFA6, GCDH, EDN1, TNFSF11, UBA52, RPL22, RPL5, PIK3R3, SLC1A3, TBPL1, RPSA2, ANAPC11, POP5, TOB1, CTU2, COX8A, FASN, PIAS4, SLC1A5, ECSIT, PREB, DDB2, MAP2K6, RARS1, POLR2E, POLR1B, CPLX1, PFAS, PPA2, MOGS, TAF11, SEMA3E, LPCAT4, FLAD1, RPL29, VDR, POLR3D, PPM1D, SFN, TAF4B, LPCAT1, DHRS9, FZR1, CCNA2, RAET1E, DUSP1, TAF9, ST3GAL4, HDDC3, FARS2, KPNA2, ITGB4, GOT1, MOCS2, MAPKAPK3, HSD11B2, CA5B, RBM22, ITPA, EIF1AX, NKD1, BUB1B, TAF5, C2orf15, FGFR4, TKT, RDH16, WNT10B, UQCR10, COL4A1, AOC2, RPS18, IL15RA, RPS10, PEX7, NDUFV3, ATP1B3, RPS8, THOC6, ME2, ELAC2, NT5C, RPS12, MACROH2A1, SLC19A1, OXCT1, PIN1, MAPK10, MRPL28, TP73, DAPK2, BCL2L11, TUBB, SEPTIN1, RPL13, PTPRZ1, ARPC1A, STK3, NUPR1, CSNK1G2, MPV17L2, NTN1, RPE65, STK11, EXOSC5, AKR1D1, MYB, AXIN2, GSTA4, ATP6V0B, STRAP, COL2A1, CAMK2D, NDUFB9, AMD1, MMACHC, ATP5ME, SPHK1, RPL31, NDUFS4, IMPA2, LPAR3, XPO5, LPAR2, MCAT, STX8, UTP15, LAMA2, PRKX, SEMA6B, DNAJA3, ASIC1, RPS6KA1, NAPRT, KYAT3, ATRIP, THOC3, EIF2B3, ESD, MRPS6, WARS2, SCNN1G, CTNS, PPIE, RHOD, COX7C, RPS23, PLA2G12A, SMPD3, MYH14, BMP2, COX10, GJA1, RORC, PEX11B, MRPS18C, NF2, GRIN3A, CDC34, MTREX, COX4I1, KLC4, POLR3G, GTF2H2C, NUCLEOLIN, TERT, RAB11FIP4, RAP1GAP, AK2, NDUFB10, SPRY4, F2RL1, SPRY2, SLC5A1, ICAM3, MRPL14, PPP2CA, RPL18A, MPV17, ACSM3, HDAC5, EPN3, DNASE2, WDR36, DIS3L, MT1F, RBM8A, CPSF4, CYP2U1, WDR3, RUVBL1, KHK, RNASEH2A, SOD1, CTSC, SLC27A5, MLLT1, IL12A, YARS1, RETSAT, CDK5R1, CSNK1A1, CASP1, AGPAT3, ATP5F1B, MPG, HMMR, ANGPTL4, PDE4B, EXOSC2, CYB5R1, SEC11C, SOX4, BCL6, GEMIN4, GAPDHS, SPP1, CRTC1, LARS1, NDUFA13, GCLC, STX10, RAB3D, TAF8, EPHA1, GMDS, TBL3, NKD2, SEMA5B, HLA-DOB, E2F2, RPS9, MT2A, RPS15, ACOT7, PDHA1, ALDH7A1, THRA, NOB1, GATB, CD82, DRD2, F2R, PNLIPRP3, STEAP3, MDN1, HARS2, LTA4H, CDKN1B, CISH, B4GALT5, FOXO1, CCL22, DOT1L, WNT2B, TRIP10, NDUFA2, E2F5, ATG4B, MRPS10, NME1, PEX11G, PLD2, CEBPA, SLC6A11, PCCB, CKMT1A, EIF2B5, PLK1, MRPL34, UBE2D2, ACSL1, ENTPD2, YARS2, MTHFD1L, TXNL4A, MYC, EIF3C, SDHB, MBOAT1, LDHB, INSR, THOP1, DBT, IL18, ACACA, PDXP, ATP5PO, LAPTM4B, RPL9, GDF9, GART, ATF4, SEPTIN8, COL4A4, SAT2, MSH3, RAC3, MRPL36, NDUFA7, SH3GL1, KEAP1, EIF3J, CALB1, EXOSC7, CDK7, PITX2, TRIT1, PAN2, AKR1A1, PPT2, EPRS1, SLC27A6, CCND3, RAD23A, UPF1, COQ3, ECI2, POLR3E, FARSB, SRP68, GM2A, FZD6, THBD, NDUFC1, EIF4B, ETS2, MTHFD2, COASY, TFAP4, B3GNT4, UQCRC1, CAMK2B, TLR2, SOCS7, XAB2, TBP, ADRB2, CDC37, AK3, POGLUT1, MAML3, IARS1, AASS, HTRA2, RPL36, TEAD4, CERS4, IRF7, ZBTB16, CSK, ACP3, SERPINB5, SESN2, KCNE2, CCNH, XBP1, FKBP4, HSD17B1, BIVM-ERCC5, RAB3A, NOP10, CHMP4C, EIF3E, FUT3, F11R, RANBP3, AQP1, AP1B1, ABCA12, APC2, PSAT1, ATP5F1C, NNMT, CCNA1, PSAPL1, IDH3B, MMAB, ATP5MC3, ATG4D, NDUFS5, RAET1G, YWHAE, PNPO, MED16, IMP4, ACSBG2, RACK1, NME1-NME2, GGT6, CDC40, PDSS2, RPS15A, ATIC, MRPL19, RPL37, RPL30, MRPS21, FBXW11, NDUFS6, SEC24B, PPA1, POLR2D, HDAC3, QRSL1, HSPA9, TAF7, SELENOI, SAR1B, SNU13, BCAT1, SMPD2, PGLS, ATP5PB, ACAP1, ACLY, HSD17B8, PEX16, FARSA, MRPS18B, SEMA3G, MRPL24, GTF2IRD1, GPD1L, TOP3A, MRPL22, RFNG, NFS1, RPL27, MRPS7, AKR7A2, SRP19, ADPRM, ITGA10, MRPS18A, SUCLG1, DECR2, RXRB, TNFSF9, POLG2, NDUFA10, ALG3, HYAL1, GRK6, MRPS5, RPL22L1, GEMIN5, PABPC3, ITGA2, IMP3, DAPP1, ISYNA1, HSD17B4, GOT2, PDE5A, COX6C, ECI1, GABRG2, NDUFS7, SAT1, NR1D1, B3GNT5, PEX5, NT5M, ST6GALNAC1, ELOVL7, TREM2, DPM3, LSM2, RABEP1, RPS6KB2, MRPL13, GAR1, IMPDH1, UNC5B, RAB27B, CRB3, RPL12, IL20RB, SUPT3H, RSL24D1, RPL35A, ARHGEF4, ETV1, NUDT5, ZMAT2, RPL7, RAB11FIP1, MARS2, CTPS2, ATP5MF, ULK2, OCLN, MRPL21, PARVB, TXNRD3, MRI1, CCND2, RAPGEF5, RPS4Y1, DYNC2H1, ADRA1B, CMBL, GALNT5, NUP43, PARS2, POLI, EIF3H, MAN2A1, IMPDH2, ALDH1L2, PPP2R5D, EXOSC1, TRMU, ATP5F1E, SLC29A1, SNRPE, ABCA5, GNA15, PLA2G6, SKP2, FZD10, TNFRSF10A, EPHB3, NLGN4Y, GEMIN6, AARS1, SLC36A1, MID1, UPP1, NOTCH1, NAE1, HSPB1, PSPH, GPLD1, MT1X, SLC38A1, MRPL15, ESR1, GPS2, SCLY, FIP1L1, PANK3, NEU3, CXCR1, SEMA3F, RPS13, PTTG1, GFUS, METTL2B, IL20RA, DCTPP1, EXOSC4, H2BC5, ASAP3, ATP1A1, LDB1, WASF1, POLL, CCNB2, GNL3, RPL37A, SREBF1, ECHDC1, GPT2, JUNB, POLR2H, RIOK1, SCD, AMACR, CYP1A1, RPP40, HIBCH, NUDT2, ABLIM2, ARRB2, CDC20, ASNS, PERP, RPS2, RPS24, GTF2H4, BIVM, EIF2S2, UST, SOX2, ARHGEF6, MSI2, ATP6V1E2, SDR16C5, GSTO2, PFKM, TPK1, LPIN1, CNOT8, POP7, GUCY1A1, PLA2G4B, LYPLA2, RPS27A, MRPL10, PHAX, TCOF1, LIPT1, RNMT, BCR, MICB, GCAT, RPL11, PYM1, FRAT2, XRCC4, GABRP, HAP1, RFXANK, SRD5A3, NCAM2, CLTB, PALB2, CAB39L, ALDH5A1, VEGFA, MVD, PRKAR1B, ST14, LPAR6, FANCE, HS6ST1, GLUD2, INHBE, MARCO, UBXN6, EPX, NIT2, RPS14, EIF4A2, SLC26A6, TOMM40L, MOCS1, POLR1E, ATP6V1B1, UQCR11, AFMID, SHMT2, HLA-DPA1, CHERP, ABLIM3, LAMTOR3, JUP, NAGS, ADORA2B, AP3S2, ALDH3A2, ITGAE, ID2, SULT2B1, PLA2G4A, MLST8, ANPEP, UTP6, BEST2, SPRY1, LIPG, ALPP, FCSK, PPOX, SF3A2, BNIP1, DCPS, SEMA4G, MRPL11, DFFB, BUD31, NDUFS3, PAPSS1, PMS2, UBE2G1, EIF4EBP1, MRPL3, KLHL13, ADCY9, RDH10, CA9, GPR37, ATP5F1A, PNPLA3, SPINT1, COLEC11, LSM7, DVL2, NUP88, NOP56, NPAS2, CAMKK2, UCK2, FAN1, HMBS, ENTPD1, KYAT1, PRPF38A, PSMB6, ENDOG, CYP39A1, USE1, DBI, CNOT6L, PEX6, GNPDA1, PLA2G2A, NLN, GTF2H2, SF3B5, CDC26, MRPL12, RPP21, UQCRQ, F12, PRPS2, KCNJ2, CDC23, NDUFV1, PRPF8, SESN1, EXOSC9, NFYB, VARS2, VDAC3, MPST, PCCA, SCD5, MRPS2, ALDH1A1, PRDX6, CCL27, RPL17, STAT5B, FDPS, EIF4E, RPL13A, LDLRAP1, HOGA1, UQCRC2, COX5B, NARS2, POLH, CXCL9, PPT1, PLXNB1, MTFMT, UGT1A6, NOTCH3, PIGV, RPS25, POLR1H, MAD2L1, MEIS1, SGMS2, ALOX12, UQCRH, AKAP8L, DDIT4, MRPL35, ST3GAL3, NECTIN1, CD86, RPLP0, ALDH1B1, NME2, LIAS, MCOLN1, GEMIN8, NTHL1, GLUL, RAN, UBQLN4, SLC2A4, DNAJB1, MAT2B, HAGHL, SLIT2, RPL8, NDUFB4, BIRC3, ACAT1, PGAP1, EIF4A3, CLNS1A, NAA38, RPL23, RPA1, GPC4, PELO, PSMB1, TICAM1, CHSY3, TCF3, PTMA, CHMP7, GGA3, GAB2, KARS1, COL12A1, TXNDC5, TYK2, NDUFS2, PER1, MCCC2, CUL7, ALDH3B2, GGCT, NDUFB7, SRGAP3, PYCR1, GCNT3, SUMF1, ORC2, RASSF5, TOP3B, KCNJ11, PPP1R1B, STEAP1, DBF4, TMPRSS13, RPL19, MRPL16, RPL3, BHLHA15, OXSM, MED24, MRPL2, EIF3G, CASP6, MRPS11, NDUFS8, PGS1, RPP25L, PIGF, CAD, PTGES2, PCYT2, POLR2F, RASAL1, FAAP100, SLC19A2, EPHX2, DCXR, NARS1, SLC4A5, SMAD1, XPOT, NUDT12, HBA1, ALOX15B, PPCDC, NTPCR, MRPL4, AK4, MAP2K2, FKBP5, DHODH, VDAC1, CNTN1, RGL2, ETV4, MAPT, LSM4, FOXO3, CYC1, TXNDC12, SMAD5, PDSS1, DSP, PPIL1, HEXB, MCL1, HSPA4, THEM4, DPAGT1
Column: 41598_2017_19010_MOESM11_ESM.xlsx-LN1_x_LN2-Unnamed_7
Caption: to them (Table 1 and Supplementary Table 6). Supplementary Tables 6A (p- values) and **6B**  Supplementary table 6B

Genes (1335): MITF, UBE2Z, SELENOS, GNA12, DET1, FAAP24, SEC61G, PLPP1, DNMT3A, MRC2, PAOX, PRPF3, CCND1, MAP4K4, DGKI, C1GALT1C1, HRH1, NCOA1, SLC16A2, EOGT, CXCL8, LCAT, AGAP2, IDS, TYMS, NSD2, ARNT2, HYAL4, HERC3, UGCG, TUBA3C, GRIK2, ITPR2, STX3, TRPM8, PECR, TOLLIP, DOCK1, KSR1, RAC2, DDO, GABRA3, GFPT2, NGEF, FZD1, PPP2R5B, CXCL2, RAB23, GUCY1A2, LAMP3, NECTIN2, PLAU, ATG12, F3, PDE2A, EIF2AK3, DAAM2, STAG2, PMAIP1, KDM6A, PREX1, ATP6V1E1, FZD8, ATP1B1, TJP1, PPARA, EHHADH, MAD1L1, SERPINB9, COL27A1, VIM, TUBB3, AP2S1, CYP2J2, CCNE1, COL6A3, COL6A1, ST6GAL1, GALNS, CSGALNACT1, SLC27A2, MT1M, COL11A1, STK36, EDEM1, CPT1C, FRS2, MYL6, RRM1, AKT1S1, BRIP1, IL6ST, ROBO3, GPAT4, SOCS5, DHDDS, DNAI1, ABL2, TAB2, MAN1A1, TAPBP, MGRN1, GGT5, SORT1, NR4A3, CREM, NFATC2, GLA, IKBKG, AGRN, SDC4, DYNC1I1, RPP25, GBE1, UBE2A, LIG4, SRGAP1, PPP1R12C, ITGA1, GRIN2D, UPRT, EIF4G2, GXYLT1, HLA-C, NXT2, PPP2R3A, SRSF2, DLG4, INPPL1, INHBA, TOB2, BTC, BID, CD40, MAPK8IP3, NFKBIB, SGO1, TIAM1, MGAT5B, TEAD2, SH3KBP1, CMPK1, NFKBIZ, ALDH9A1, KAT2B, DIS3, BDNF, GYS1, NTRK2, NPC1, SNCAIP, CKM, CPE, SLC16A10, XPO1, HSF1, TGFB1, IRAK1, CDC16, EHD3, PSMD13, PKIA, FGD1, DGAT2, CYLD, PCBP1, RAB22A, FTL, PLAUR, SIPA1L3, B2M, PXN, EPS15, EXT2, PAK4, WNT3, COL9A2, PDE4A, HYI, UAP1, CYB5R2, GPD2, SRGAP2, NMNAT2, RARA, ACO1, NRCAM, PIGB, GGT1, TP53INP1, ALDH18A1, PNPLA2, SLC1A1, TGM2, TAF15, MGLL, DIAPH2, GRK3, NPLOC4, GPC1, ARPC5, STAM2, CD44, HNF4G, SRSF9, ELK1, PFN4, STX1B, ATP6V1H, GANAB, GTF2F2, GXYLT2, ACP5, FYN, SF3B4, KCNJ12, FGF2, EPHA4, FMO5, KCNMA1, HACD1, KCNN3, TXNRD1, MBOAT7, ULK1, COX7B2, DOLK, DNAJB11, PDGFA, AP1G1, CYB5R3, GNAZ, TUBA1A, MAGI3, PORCN, ABCD1, GALNT4, NT5C2, SMG5, ERBIN, COL17A1, MAPK11, FMO4, RPN1, TRIP12, ATP6AP1, TEAD1, TPCN2, TAF10, P4HB, GALNT1, USP8, EIF3F, DNAJB12, STAT6, ABCC9, CTSS, TP53BP2, MAP2K1, MAGI2, TGFBR2, RAB31, SMC3, NKX6-1, NUP62, ATP6V0A4, MYLK4, IQSEC1, BEX3, PDGFD, PFKFB3, TCF7, SHISA5, CHKA, KCNE3, VAV2, GLG1, FAH, LPAR1, HS3ST1, IL23A, HOXA11, FBXO43, LAPTM4A, PDGFB, SH2B3, ALDOA, SPN, HDAC6, DNAH2, SESN3, PRKCQ, CLTA, PKN1, ACADS, TH, INPP1, CHMP3, UBA2, PLOD1, CCL26, ETS1, MYBL1, XRCC1, ABI2, PBX1, ETNK2, RRAS, MAVS, COL5A3, PPP1R3B, GATM, BPNT2, CADM1, PLXNB3, TNFRSF11A, PIGT, ATG4A, NKX3-1, GTSE1, CUL2, GPX8, VCP, FBXL3, PTK2, LEPR, SYNJ2, VPS37C, MGAT5, CAV2, HEXA, RIMKLA, CH25H, SEMA3D, MAPK3, PLCB4, UBE2W, GNPTAB, NCBP1, PTCH1, RRAGD, CD274, GAMT, SNAP29, CREB3L2, TCF7L2, RAB5B, UTP14C, DGKG, GSTM4, NME7, AP2A1, GPR156, RB1, CTTN, NAGA, PHYH, POFUT2, SMAD7, ICAM1, PDCD6IP, NRP1, NCKAP1, CDA, MAG, PLCE1, KIF5C, PRKAR1A, ROCK2, PTGFR, WASF2, ITGB1, LPIN2, PROC, EFNB1, APBB1, NEDD4L, LPCAT3, FZD4, CARD8, FLNB, MAPK14, PPP2R1A, SP100, ACACB, DEGS1, FZD9, MMP16, RPE, SEMA6C, PDIA6, CD47, NUDT7, ENTPD4, CLTCL1, SF3B1, PSAP, DNAH1, ARPC1B, ITCH, CD8A, RBMX, EIF4G3, BLVRB, ABCA7, HNRNPUL1, TWIST1, CETN2, PDCD1LG2, BTG1, LIFR, UBA6, CHSY1, TYRP1, PIP5K1A, FN1, SERPINE1, FUS, CSF1, CADM3, CTSW, CACNA1S, PRKCE, ERCC1, TAOK1, ALG11, CD59, ACAP2, FANCF, SEPTIN6, MCM5, FPR1, PPP1R3C, AOX1, CHST12, EGR2, TBXA2R, ERCC2, DIAPH3, CTSF, GALM, WTIP, RHOG, APH1B, GNL3L, MAF, TF, IFNGR2, PLA2G15, CYP11A1, PLCD3, COX6B1, ST3GAL1, HIP1, POLR2L, RELA, STEAP2, SMC1B, PLXNC1, S1PR3, IL2RG, EPN1, CUL4B, UBQLNL, SEMA4F, SEC62, GLI2, APAF1, LAMP2, OXTR, L1CAM, STAT5A, EPHB6, ACHE, TRPA1, TSG101, TAF9B, MET, TGFB2, MSH2, CDK6, PPP1R15A, NEIL1, MED14, RHOQ, TAF1, BMP8B, SLC27A1, HS3ST3B1, NCEH1, GCNT2, PLEKHO2, CDH15, RNASEL, MECOM, PLAT, PDE3B, SSH1, FAAH, DUSP8, PML, MAPK7, NSDHL, MAP4K2, PHPT1, SHC3, SGPL1, RASA2, GBA1, MAN1A2, SORBS1, ST6GALNAC5, IL1A, EREG, PLD3, POLM, UBQLN1, DLG1, MAP3K11, PAK3, BMPR1B, GNB4, EGLN2, ABCB1, MAP3K12, RRAGC, ATP2B4, ASPNAT, NCF2, MLKL, PXMP4, POLD4, U2AF2, RET, MC1R, ACVR1, WASF3, FZD2, BCL3, SQSTM1, JAK3, ELOVL5, TMPRSS2, EPB41L1, RAB9B, DNAJC3, NFKBIE, ACAA2, HDAC1, OS9, PDIA3, RAPGEF2, CORO1A, DNAJC6, OCRL, CYP7B1, SDSL, BRAF, ARHGEF1, ALS2, THOC2, FYB1, PDK1, CAT, PSEN2, KIDINS220, KCNMB4, EML4, HTR1D, VEGFC, CA13, FLNA, SERPINB6, TRPV4, ITGB2, DHRS3, SAE1, PABPC5, MED12, TUSC3, RELB, SPHK2, CASP7, IQSEC2, PLCB3, LAMP1, ARHGEF7, SLC12A5, CHST2, PGM1, WWP1, NEGR1, PIWIL2, TAOK2, ETV7, TFE3, DNM1, GEMIN7, IRAK4, AKT3, VCAN, CANT1, B3GLCT, LAMA3, DUOX2, FOSL1, HAAO, SEMA3A, ITGA7, MT1E, TAF6, TALDO1, AKR1B1, H2BC21, SIPA1, NLRP1, ARHGEF12, SPRED3, SDC3, ENPP2, INPP4B, ITGA2B, RAMP2, IFITM1, TBKBP1, C1R, CLN5, CSF2, HERC4, NTNG2, HMOX1, GSN, PSMD1, STT3A, RAG1, ADAM17, GYS2, CBL, ATM, BIRC2, ATG5, PLCB1, BACE1, COL13A1, NGF, GSTM3, ENO2, RUNX2, NCOA2, RASGRF1, HSPA5, B3GALT6, TFPI, CSNK1G1, ATG7, SELL, CHRM4, SMURF1, EBP, NPL, APIP, YWHAH, KCNQ4, RAB11FIP5, B3GALNT1, ACTG2, CERS5, FHL2, SEMA3C, HSPH1, DDX3X, C1S, HTR2C, RCAN2, RENBP, CD81, STAT1, ST3GAL2, RAB3B, NLRP3, AKT2, BMPR2, CCR7, GNB5, MGAT4A, PRKAA2, CACNA2D3, UPF3B, SEMA7A, ACTN4, DNAJB2, IRF3, ALG12, AR, SMURF2, PAN3, MTHFR, JAK2, FMR1, WNT16, CNTNAP1, POMP, LPIN3, HDAC8, CHMP4B, WNT9A, TRIM21, CACNB3, SNRNP27, CMAS, ST6GALNAC6, NUMBL, ITGAV, CLDN23, PDGFC, AGT, RPA3, H2AZ2, CHST14, IL11, NAPA, NR5A2, ERCC5, AACS, RIMS2, CACNG8, SCN5A, HLA-A, STAT2, NCSTN, AMPH, IDUA, NRG1, TNNC2, SERPINB2, F5, FADS2, PTPRB, COL18A1, ISG15, BTD, RUNX1, SOCS1, ETV6, IGF1R, SCARB2, CFL1, VAMP3, NF1, MAOA, EGR3, PSMB9, GNE, WNT6, DPP4, LAMB3, PAPSS2, CTH, PLA2G4C, ACVR1C, PKN2, ARAF, OGDHL, DNAJC5, GYPC, PIK3CA, RPS6KA3, NOD1, FOXO6, HPRT1, LMO7, RAC1, CPT1B, AP1S2, ASS1, ATF2, GLCE, PRKCD, RAP1A, ADCY6, COL5A1, G6PD, PFKFB4, MGAT1, NGFR, UBA7, PPP1R12A, LAMA4, PLA2R1, RRBP1, STK4, SDC2, SCP2, PPP2CB, MX1, CHMP2A, CREB3L1, SSR4, VANGL1, LTBP1, MAN2B2, TREX1, LIPE, COL5A2, WNT5A, GUCY2C, FAR1, CLDN9, AP2A2, RORA, OLR1, PRPF31, HHIP, IL7, ZEB2, SARDH, PSMD8, MACROH2A2, DAB2, WFS1, AP3M1, TNF, CDC27, ACER3, IMPA1, SEC31A, CHRM3, GNG4, POP4, COL15A1, DLL3, RBL1, GCNT4, MASP1, DHDH, BTG3, IRAK2, TRPC1, NEO1, ARSA, RPN2, ERLEC1, PVR, ARSG, PIM2, PATL1, HS3ST3A1, H2BC12, PLOD3, RECK, CASP8, GUSB, TANK, TNFRSF12A, THBS2, GFPT1, MAPK8IP2, USP1, GALNT12, KL, NTF3, SELPLG, ZEB1, HCFC1, SPRED1, ABCA1, GCLM, FMN2, MYH9, SCN1B, PLXNB2, TXK, ACTC1, FLI1, GNG11, YKT6, APOL1, ERO1B, XIAP, HHEX, COL1A2, TTN, IGF2, AQR, CDS2, PAK2, MSN, LRRK2, SNAP23, ZYX, HOXA10, NPR2, LIMK1, DTX1, ICA1, GNAO1, THY1, HOXD10, KLHL9, C5, PPM1B, CACNA1B, UFD1, LAMC1, BNIP3, PLXNA3, ITGA3, NNT, KMT5B, IL18R1, PTAFR, GALE, MPDZ, DTX3, ALDH1A3, MYH15, GRK5, PPP1R3F, FADS1, HLA-DQB1, ASAP1, NEDD4, KRT18, MGST2, B3GALT1, TEC, SMAP2, CHST11, PIGM, UGGT2, RAP1B, NLGN2, TRPM4, TPM3, GRIN3B, CARD9, NRXN2, REST, JMJD1C, UGGT1, ATP2B1, CKAP4, KDELR3, DAGLA, PIP4K2C, UTP14A, LMO2, RYR1, YWHAB, ABAT, SHANK2, FOLR1, DUSP9, MBTPS1, TRAM1, ATP6V0D2, TNFAIP3, S1PR1, CSTF2, PLTP, IFNAR1, NLK, NUP98, BET1L, PGM3, PGK1, TCF7L1, SUMO3, SLX4, TRAK2, TRPM2, RASAL2, ERG, IQGAP1, STT3B, PIP4K2B, PIK3AP1, TNFRSF14, GGH, BMP2K, PINK1, LCK, EIF2AK2, ARHGAP35, UCHL1, ITGA4, CA2, CA8, SNAP25, NOD2, TBK1, DHX58, EPAS1, AMDHD1, COX6B2, LATS2, TAF13, ST3GAL6, CXCL12, PSMC4, FLNC, TMSB4X, NDUFA1, MMP2, DCN, CDC45, SIPA1L2, EHD4, PRKAG2, IL13RA1, BCL2L13, GABRA2, OSMR, ADRA2C, PLOD2, MYLK, GPSM1, DCK, TNFRSF8, TAF1L, CTNNB1, MOB1B, BAMBI, NFKB2, TSC2, MAML2, GGCX, CLCF1, MAGED1, DCLRE1C, MSR1, PTPRR, FLOT2, CAPN2, MED13L, THRB, WEE1, HMGA2, CANX, GALNT7, SLC52A3, PLCG1, PAX6, VASP, AMPD3, HGSNAT, RALB, NEFM, CYBA, CDC42, KIF23, STIM1, PRKAR2B, B3GNT7, MAPK8IP1, STX2, SIN3A, JAK1, TRADD, CCN2, AP4B1, UBQLN2, CREB5, SEMA4C, STAM, NAT1, COL6A2, ATP7A, B4GALT1, CNOT3, SLC38A5, LUM, SUV39H1, TCIRG1, MEF2A, EHD1, MARCKS, AK5, WNT5B, CACNA2D4, GNAI2, IKBKE, CXCL1, P2RY1, ITGA11, PLA2G7, SLC8A1, RNF185, SMOX, ADCY7, MINPP1, POLD1, SLC9A6, B4GALT7, RAB5A, WNT7B, CACNG7, MAPKAPK2, NECTIN3, FGF5, CD72, EPHB2, CD22, CTSB, PTGES, EHD2, CD68, LYL1, INPP5J, TRAF6, MYD88, C1GALT1, IL1RAP, TRAF1, IRAK3, PTPRM, TFRC, SOAT1, ADAM10, UGDH, GNG10, TNFRSF11B, BCL10, CACNA1C, HNRNPU, RRAGB, NRAS, PRKAA1, PON3, VCL, ARPC3, ALOX5, PEX26, CRY1, ADA, ASAP2, RO60, NCAM1, PDIA4, PTGER3, UBE2Q2, MGAT4B, CAMK4, CRKL, HMGCL, TAB3, PLCD1, F8, RHOBTB1, TRPM7, AMOT, STRADB, OTUD5, ADRA1D, GCNT1, PRKCA, HLA-B, THBS3, ULBP2, GALNT2, PTPRJ, RICTOR, KYNU, HPSE, SGCB, TNFRSF1A, BAX, STAG3, MUC7, DUSP3, CD63, TWIST2, SENP2, SETD1B, IL4I1, LAP3, B4GALNT1, PARP4, STXBP1, ATP6V0E2, RIPK1, KIF5B, GAS1, SRSF1, SYNJ1, IFNAR2, PDGFRB, PDE7B, LAMC2, PIK3CD, CYP2S1, NUP210, ARHGEF26, SMPD1, EMD, ENPP1, COL9A3, CALR, DUSP2, TRAF2, RAB11FIP2, FTH1, PPP3R1, CACNB4, CEL, UBA1, RGL1, FZD7, PRLR, ILK, IGFBP3, ORAI2, SLIT3, CPEB1, LHB, PSMD11, RHOA, MAP3K2, RARB, SERPINB1, H6PD, APOA4, HBEGF, TFG, CASK, LPAR4, SLC24A1, ATP2A2, BMI1, ADPGK, NT5E, PTGS2, AAAS, TRIM37, NAGK, LDHC, BCAP31, PTGER4, PIK3C2A, PRKACB, CLTC, SGSH, MTM1, NSF, P2RY6, DTX2, TPP1, DLG2, TNFRSF19, DNAJC1, E2F1, OGT, TRRAP, JAM3, RFK, CXCL3, ECH1, IL7R, CREB1, LYN, COL3A1, ACAP3, HDAC10, SYMPK, OSCAR, TUBB2B, IL17RA, STX12, AGPAT4, HSP90B1, GAD1, STING1, P4HA1, APP, PKN3, WNT3A, IL1R1, GNAS, FGFR2, PIP4K2A, GNAL, SMAD6, NPFFR2, SAR1A, TBC1D1, ATP6V0C, RASA3, TLN2, STX4, CACNA2D1, RPS27L, OR52N2, CAV1, CDC14B, TLR3, KIT, LEF1, UGP2, VPS36, SFTPD, VANGL2, ACSL4, LRP1, PPP3CB, PARVA, APEX2, SEMA4B, MYL9, MOB1A, GNS, NPBWR1, CD38, PYCARD, MARCKSL1, COL4A6, LIG1, CHPF2, NCOR2, TNC, ST6GALNAC4, SMC1A, CDH2, PLPP3, SHANK3, CTSA, LPCAT2, NTN4, RAPGEF1, ACTB, ITGB7, MRAS, KDELR1, TIMP1, CCNE2, IL6
Column: 41598_2017_19010_MOESM11_ESM.xlsx-LN1_x_LN2-Unnamed_9
Caption: to them (Table 1 and Supplementary Table 6). Supplementary Tables 6A (p- values) and **6B**  Supplementary table 6B

Genes (17): CLP1, MEF2C, TRPV6, TP53I3, CMPK2, ITGB8, IRF1, SQLE, SLC4A2, ACAT2, DPYD, IPPK, DHCR24, PRICKLE1, DUSP4, TIGAR, ANAPC2
Column: 41598_2017_19010_MOESM11_ESM.xlsx-LN1_x_LN2-Unnamed_11
Caption: to them (Table 1 and Supplementary Table 6). Supplementary Tables 6A (p- values) and **6B**  Supplementary table 6B

Genes (16): SCNN1A, SFRP1, BAG1, RSAD2, HMGCR, PABPC4L, ASPSCR1, CACNG4, EEF1A1, PKP2, DUSP10, CXADR, FGD3, CDH4, MVK, MAGI1
Column: 41598_2017_19010_MOESM11_ESM.xlsx-LN1_x_LN2-Unnamed_15
Caption: to them (Table 1 and Supplementary Table 6). Supplementary Tables 6A (p- values) and **6B**  Supplementary table 6B

Genes (11): CAMK1, FES, CSF3, SMO, PPP2R2C, IL13RA2, APOE, CXCL11, FGF13, IL1B, IL24
Column: 41598_2017_19010_MOESM11_ESM.xlsx-LN1_x_LN2-Unnamed_17
Caption: to them (Table 1 and Supplementary Table 6). Supplementary Tables 6A (p- values) and **6B**  Supplementary table 6B

Genes (48): DNAJA1, CARD11, TBL1X, COL1A1, MAOB, RPA4, ANK1, PARD6B, ABCG2, EPHA3, EEF1A2, ARHGEF11, PHLPP2, RPS6KA2, EDAR, SEMA5A, FGFR1, GATA3, TNFRSF9, TIMP3, IL1R2, GALNT6, KCNJ15, EGLN1, INHBB, LAPTM5, BHLHE41, PI4KA, LAMA1, ACSL5, HSD11B1, EPHA2, EPB41L3, TLR4, PLCG2, SGPP2, PAK6, UNC13A, STS, PLAAT3, KITLG, SNAI2, PPARG, P2RY2, NOG, CARD6, XYLT1, HMGCS1
Column: 41598_2017_19010_MOESM11_ESM.xlsx-LN1_x_LN2-Unnamed_21
Caption: to them (Table 1 and Supplementary Table 6). Supplementary Tables 6A (p- values) and **6B**  Supplementary table 6B

Genes (6): SIL1, RGL2, ALOX15B, NFS1, XYLT2, SAT2
Column: 41598_2017_19010_MOESM11_ESM.xlsx-LN2_x_LN3-Unnamed_5
Caption: to them (Table 1 and Supplementary Table 6). Supplementary Tables 6A (p- values) and **6B**  Supplementary table 6B

Genes (34): TIGAR, DPYD, KCNJ15, SGPP2, CARD6, GALNT6, DHCR24, UNC13A, EPB41L3, FGD3, IPPK, LAMA1, STS, PRICKLE1, MAOB, TP53I3, ITGB8, LAPTM5, DNAJA1, DUSP10, ACSL5, TLR4, CLP1, MEF2C, ACAT2, TIMP3, PAK6, ABCG2, EPHA2, MAGI1, GATA3, ANK1, RPS6KA2, PABPC4L
Column: 41598_2017_19010_MOESM11_ESM.xlsx-LN2_x_LN3-Unnamed_7
Caption: to them (Table 1 and Supplementary Table 6). Supplementary Tables 6A (p- values) and **6B**  Supplementary table 6B

Genes (520): TREM2, PYCARD, ACSS2, SEMA7A, LTC4S, CR2, TNXB, ADRB1, SDR16C5, ULBP2, SESN2, CDKN1A, CYP27B1, FGFR3, ITGA6, VANGL2, LTB, WNT9A, STEAP2, CHST11, CCL20, CEPT1, GCNT3, EZR, AGRN, PIK3R3, PERP, PIWIL4, GRK2, AHCYL2, SLC46A1, SLC6A11, EGR3, IL18, KRT18, IL22RA1, STK3, HMGA2, EHD3, SORBS1, INPP5D, FBXO2, SULT2B1, ABLIM1, ACE2, STEAP1, GRK5, LPCAT4, CTNND1, ERN1, KYAT1, CLDN16, OCLN, TNFSF10, RAP1GAP, RAC2, DAPP1, RASSF5, PLK3, ITGA2, ALOX5, ARHGEF4, YOD1, CNTN1, IL11, NCF2, NTF4, PTPN6, TP63, FUT1, ATP6V1F, TAP1, EPHB2, SGK1, IL4R, PLPP2, MLKL, HSD17B2, TP73, ARHGDIB, NR4A1, LAMA3, UBE2L6, IFNGR2, PTPRF, CALB1, PSMB8, ADRA1B, TYMP, ADRB2, APP, SNCA, NPC1, P2RY6, NFKB2, ITPKC, SLC52A3, CISH, FLT3LG, IL15RA, FZD8, EPHB4, CSGALNACT1, DUSP5, ABCA7, SEMA6B, VNN1, TOB1, AOX1, LYPLA2, CA3, NEDD4L, MMAB, MAP2K3, EPHA1, ALPG, AP1M2, DLL1, ICAM1, CRB3, TRIM21, MMP9, OXTR, RILP, ITGB6, GALNT14, AKR1A1, SHANK1, DHRS3, YARS1, PTGS1, AQP3, THBD, ITGA7, FAS, F2RL1, DUOXA2, ADORA2B, PAK3, FUT3, NECTIN4, VIPR1, EDN1, CD14, TICAM1, BCAT2, TF, SERPINB9, PTAFR, CTNNBIP1, SPRY4, CYP26B1, PLAUR, PTPRR, DGAT1, SAT1, HAGH, MSMO1, PSAT1, SLC12A7, INHBE, FRAT2, ITGB2, EPN2, FSCN1, PLXNB1, TNFSF15, FDPS, NEIL1, TNFRSF6B, RETSAT, SPINT1, DSG2, ATF3, POLB, MYL2, CAMK2B, IL21R, JUP, GALNT3, PRKD2, SH2D2A, LSS, CBLC, DGKA, JAK3, ACSL3, OAS3, PHGDH, PDGFB, ESR1, NT5E, CYP2S1, CYP2J2, SLC1A5, PTGS2, SRGAP3, SPRY2, AGAP2, MDM2, IL12A, ABCA6, QPRT, ST3GAL5, MVD, FBXO6, TPK1, KLC3, NECTIN1, PLAT, MPHOSPH6, ACVR1C, ABCA2, CASP1, CYB5R2, IL20, ACER3, NFKBIE, RASGRP2, SERPINB2, MAOA, IL23A, ADCY7, NRCAM, CX3CL1, EIF4A2, SEMA4G, CHRNB1, RHOD, GALNT12, LIMK2, CD82, SERPINB5, LYN, LDLR, ITGA3, F3, RAB3D, SPRED2, NOTCH1, DSC2, PPP2R5A, RIGI, RPS6KA1, SFN, TNFRSF10A, NMNAT3, HSD11B2, SLC3A2, WNT2B, APOL1, SCD5, PTPRZ1, KCNJ10, TCF7L1, VAMP8, IFIH1, CEBPA, IDI1, KCNN4, BCR, ACER2, SCD, F2R, NPR1, SLCO1B3, UBA7, AIM2, BCL2L1, DUSP6, ALDH3A1, CYBB, CAPN1, UGT1A6, IGF2, ENTPD3, SPRED3, SREBF1, SSH3, LAMP3, ITPKB, TNF, HSPA1L, ARAP2, KDR, CNGA1, PIGV, AMOT, MYC, ASGR1, SERPINB4, XDH, ENTPD2, PATJ, LDHD, MYH14, S1PR5, TNFRSF25, POLR3D, ACVR2B, POLD4, CYP1A1, OAS1, P2RX7, CLDN1, ASNS, MKNK2, HLA-DRA, DLG1, RASSF6, TRPV4, TJP3, SDC1, NTNG2, VDR, SPRY1, EPB41, DTX2, MFNG, SEMA3A, DGKH, SLC27A2, OCRL, POLR1H, FUT2, LAMA5, SH3KBP1, FGFR2, ALCAM, PARD6G, HSPA4L, AQP1, FLOT2, COX6B2, TAOK3, F12, MAPK10, LPAR5, IRF5, AP1S3, RIMS2, CGN, LAMB3, P2RY1, TGFA, VNN2, SLC1A3, DNM3, PLXNA2, DTX4, RNF125, MCL1, B4GALT3, PAK1, MCEE, ST6GAL1, PLAU, FYB1, GSTO2, RPL3L, WNT7A, HES1, KLHL13, CIITA, CASP9, NCF1, ST6GALNAC1, TGM2, CLOCK, RASGRF1, FLI1, SIPA1L3, UNC5B, PRKG2, FST, EPHB3, PLD2, GPD2, JAG1, NGFR, FASN, PYCR1, ETV7, CARS1, GFPT2, EFNB1, CD9, CHMP4C, BBC3, B3GNT3, AASS, MGAT4A, PFKFB2, PPOX, ELOVL4, PTPRB, CD274, MAPK13, CDH3, OLR1, HLA-DQB1, ST14, ELOVL7, MICA, SEMA4A, CD86, LAMB1, HS3ST1, CKMT1A, NR1D1, LPAR2, KCNJ2, RAB11FIP4, FGF5, ST6GALNAC5, CAB39L, GNA15, HTR1D, ZNF274, LIPE, HLA-DOB, PCCA, COL13A1, ADCY6, DSP, EGR1, A4GALT, SEMA3F, PRPF40B, ABCG1, COL17A1, NFASC, CD40, FDFT1, ITGB7, EPN3, CACNA1S, MED8, HLA-C, ABLIM2, DTX3L, HBEGF, LPIN1, RAPGEF5, IFITM1, DOCK4, TAB3, PDGFA, PRNP, DUSP7, C2orf15, CDH1, CLCA2, FOSB, CD46, PSMB9, IL1A, SERPINB13, CA2, PVR, MSR1, CCND1, IL20RB, AMOTL1, SERPINF2, SERPINB3, MICB, MOGS, ETV5, CACNG7, NAGS, DHCR7, CFH, CD74, PRDX5, CCND2, CDS1, CXCL16, ARHGEF2, CLDN4, LIPG, HAP1, NLRP3, CHST2, DUOX2, PLXNA1, ETV4, PER3, HSPA1A, ITGA9, CORO1A, RAPGEF3, E2F5, ALDH1A3, PTK2B, TNFRSF18, PRKCD, F11R, COL9A3, ITGB4, ETHE1, BHLHE40, SOCS2, PDGFD, CYP24A1, AGPAT2, FOXO4, FZD5, GPR37, GDA, ELOVL3, PNPLA3, WNT4, C8orf44-SGK3, WNT3A, NHERF2, LAMC2, CD72, TRPM4, SERPINB1
Column: 41598_2017_19010_MOESM11_ESM.xlsx-LN2_x_LN3-Unnamed_11
Caption: to them (Table 1 and Supplementary Table 6). Supplementary Tables 6A (p- values) and **6B**  Supplementary table 6B

Paper: PMC5792437 (part 65 of 66)
